Paper: PMC6996500
Source: Rummagene, which extracts columns of genes from supplementary tables. Genes are given as human symbols even where the study used another organism, and not in the table's order.

Column: peerj-08-8153-s001.xls-Data_Summary-Genename
Caption: Protein expression levelsThe upregulated or downregulated protein expression levels in both replicates with a relative quantification value of P < 0.05 and at least 1.2-fold changes were selected as being differentially expressed  Click here for additional data file
Genes (154): ABLIM1 ACIN1 ACTB ACTG1 ACTL6A ADIRF ADPRH AHNAK AMBP ANO6 APCS APOA4 APOBR APOD AQP4 ARHGDIB ARHGEF17 BASP1 BGN BTD C1QC CACNA2D1 CALD1 CALU CAV1 CD74 CHUK CLC CLIP1 CLU CMPK1 COX5A CPQ CRIP2 CTSD CYP27A1 DDX46 DES DNAJC5 DOCK5 DOCK6 DPYD DYNLL2 ECPAS EIF4A3 ELP1 EPB41L5 EXOC3 FAF2 FAM114A2 FKBP4 FRYL FTH1 FTL GCA GCLM GIMAP7 GOLM1 GPNMB H1-4 H2AX H2AZ2 H3-3B H3-7 H3C1 H3C15 H4C1 HDHD2 HLA-A HLA-B HLA-C HLA-DPA1 HLA-DQA1 HLA-DQB1 HLA-DRB1 HP HSDL2 HTATIP2 IGBP1 INPP1 ISYNA1 ITGA1 KIF13B KIT LDB3 LDLRAP1 LRRC8A LYVE1 MAP2K1 MFAP4 MT-CO1 NACA NHERF2 NPTN PACSIN3 PAK4 PAPSS1 PIP4K2A POLR2I PRKAA1 PTMS PTPA RBMS1 RCN1 REXO2 RNPS1 RPL22 RPL35A RPL9 RPS13 RPS17 RPS20 RPS23 RPS7 RRAGA SAMM50 SAP18 SCPEP1 SCRN3 SDC1 SERPINA3 SERPIND1 SF3B1 SFTPA2 SFXN3 SLC6A4 SLMAP SNCA SNCG SPAG9 SPARCL1 SRSF2 STK4 SUN1 SURF4 SYNE3 TACSTD2 TBCE TGM2 TMED7-TICAM2 TOMM22 TPSAB1 TRPV2 TSG101 TUBB TUBB2A TWF1 TXNDC12 UBE2D3 UBL4A UBQLN2 UQCRB WNK1 YKT6
